Paper: PMC10363146 (part 26 of 27)
Source: Rummagene, which extracts columns of genes from supplementary tables. Genes are given as human symbols even where the study used another organism, and not in the table's order.

Column: 41598_2023_38681_MOESM1_ESM.pdf-501-BUB1
Caption: statistically significant increase of Myc in normal compared to tumour tissue (Supplementary file, Fig. **S1**)  Supplementary Information
Genes (24): AHCTF1 CARS1 CKAP2L EYA4 FAM219A GOLT1A GRAMD1A HSPA12A KCNJ8 KRT38 LRR1 MRPS35 OR5B2 OR8K5 PLEKHA3 POGK RCOR3 SAYSD1 SEMA6B SRFBP1 STEEP1 TAF9B THOC2 UNC5CL

Column: 41598_2023_38681_MOESM1_ESM.pdf-502-CUL9
Caption: statistically significant increase of Myc in normal compared to tumour tissue (Supplementary file, Fig. **S1**)  Supplementary Information
Genes (21): ADRA1B ALDH18A1 ARL17B CEBPG ESCO2 GAGE2C GPR63 HOXA11 HPS5 ITIH5 KRTAP20-2 NTAQ1 PRR5L PTK7 PTPRS RBMX SLC16A14 SLC6A15 SMN1 TBX22 ZBTB32

Column: 41598_2023_38681_MOESM1_ESM.pdf-502-NR5A2
Caption: statistically significant increase of Myc in normal compared to tumour tissue (Supplementary file, Fig. **S1**)  Supplementary Information
Genes (23): ADIPOR1 AKT3 BMPR1A CC2D2B CLIC5 DTD2 EPB41L4B FANCM HNRNPA3 KL LIN9 MRPL42 MTPAP NECTIN3 NTRK2 PIKFYVE PNN PREX2 SLC16A9 SPINK6 TMEM147 VPS54 WDFY1

Column: 41598_2023_38681_MOESM1_ESM.pdf-502-DENND5A
Caption: statistically significant increase of Myc in normal compared to tumour tissue (Supplementary file, Fig. **S1**)  Supplementary Information
Genes (21): ADAM21 C1QL4 CHM CPEB2 CWF19L1 EHBP1 FATE1 GTF2H3 IZUMO1 LRRC39 MAU2 NDUFS1 OR4A16 PWP1 SLC17A2 SLC23A2 SLFN12 SSRP1 TMPRSS15 TUBA3E ZNF343

Column: 41598_2023_38681_MOESM1_ESM.pdf-502-DNMT1
Caption: statistically significant increase of Myc in normal compared to tumour tissue (Supplementary file, Fig. **S1**)  Supplementary Information
Genes (20): ALS2 C1QTNF8 CAMP COX11 ERO1B KDM5D MC5R METTL2A MTHFD1L MYBBP1A NAA35 PGLYRP2 RNASE9 RNF149 ROCK2 RTN4RL2 STRBP TRMT1L WDR11 ZNF627

Column: 41598_2023_38681_MOESM1_ESM.pdf-502-USP32
Caption: statistically significant increase of Myc in normal compared to tumour tissue (Supplementary file, Fig. **S1**)  Supplementary Information
Genes (24): ACVR1C ASPM BTNL9 CAPZA2 CMKLR2 COCH CPNE6 GADD45B GLYATL2 IGFL4 KLHL29 LDB2 MOCS1 MRAP2 NLRP1 PEX5 PPIF RAB4A RABGAP1 RBM12 RPAP3 TTC9C UMPS ZNF98

Column: 41598_2023_38681_MOESM1_ESM.pdf-502-DDX21
Caption: statistically significant increase of Myc in normal compared to tumour tissue (Supplementary file, Fig. **S1**)  Supplementary Information
Genes (21): AASDHPPT ANKIB1 BCOR CCDC167 CXCL3 DGKD ESF1 HNRNPLL IL38 KCNH3 KIF18A MBTPS2 NOL10 PALM2AKAP2 RAI14 SP9 SPOPL TAF9 TYRP1 UBE2G1 ZNF181

Column: 41598_2023_38681_MOESM1_ESM.pdf-502-FXC1
Caption: statistically significant increase of Myc in normal compared to tumour tissue (Supplementary file, Fig. **S1**)  Supplementary Information
Genes (22): ABCB10 ATF6 CIPC COIL FGFR1OP2 GAPDHS GON7 HTR3A MAGED4B PIP4P2 PLAC1 SCN1B SMARCE1 SMG8 SRPK1 SUPT3H TAS2R31 TSR1 WBP2NL YWHAQ ZCCHC7 ZNF333

Column: 41598_2023_38681_MOESM1_ESM.pdf-502-MDGA1
Caption: statistically significant increase of Myc in normal compared to tumour tissue (Supplementary file, Fig. **S1**)  Supplementary Information
Genes (23): APPBP2 C3orf52 CASP12 CDH17 CNNM2 COLGALT2 FEZ2 GALR1 GNPNAT1 GPATCH1 HSPB3 KCNIP4 LDLRAD3 MAGEC2 METTL15 MFF PRIM1 PYGO1 RPS23 SFXN4 STARD4 TBCE TYSND1

Column: 41598_2023_38681_MOESM1_ESM.pdf-502-RNF2
Caption: statistically significant increase of Myc in normal compared to tumour tissue (Supplementary file, Fig. **S1**)  Supplementary Information
Genes (23): ABTB2 B3GALNT2 CYP39A1 CYYR1 EDDM3B FAM86B1 GUCA1C HOXD3 KAZALD1 LGR4 OR51B5 PAPPA2 RDH14 SLC35E3 SLC4A1AP SPC24 SRD5A1 STX17 SUCLG1 TAFA5 TRAPPC13 WNT3 ZNF57

Column: 41598_2023_38681_MOESM1_ESM.pdf-502-TSN
Caption: statistically significant increase of Myc in normal compared to tumour tissue (Supplementary file, Fig. **S1**)  Supplementary Information
Genes (23): BEAN1 BRME1 C20orf144 CCNI CXorf51A CYP2C18 GABPB1 HOXD11 INTS13 NIFK PATE4 PDGFRL RAD18 RNF115 RPL26 SGPP1 SNX6 SRGAP1 TIPRL TNFSF14 UEVLD ZNF507 ZNF679

Column: 41598_2023_38681_MOESM1_ESM.pdf-502-TMEM38A
Caption: statistically significant increase of Myc in normal compared to tumour tissue (Supplementary file, Fig. **S1**)  Supplementary Information
Genes (22): ABHD15 C20orf141 CUL3 DDIT3 DNAJA3 FARSA FNIP2 ITIH2 KCNJ11 LRP6 MUC6 NEK7 NOL11 PHGDH QSER1 QSOX2 SAP130 SEC11A STRADB TAF4B TXNDC16 ZNF618

Column: 41598_2023_38681_MOESM1_ESM.pdf-503-HSPA4L
Caption: statistically significant increase of Myc in normal compared to tumour tissue (Supplementary file, Fig. **S1**)  Supplementary Information
Genes (27): ANXA5 ARFGEF1 CASP7 DFFA EEF2K EIF1AX EIF4G3 G3BP2 HCN2 HNRNPR IARS1 JMY KDM6A LEPROT MAPK8 MOB1A NAA50 PEX2 PLIN3 RHBG RNF139 SDC1 SLC35G1 STAM SYAP1 TDRD7 UBC

Column: 41598_2023_38681_MOESM1_ESM.pdf-503-AZIN1
Caption: statistically significant increase of Myc in normal compared to tumour tissue (Supplementary file, Fig. **S1**)  Supplementary Information
Genes (26): AGO2 CAT CBX4 CHRNA3 COL4A6 EIF4A3 FAM110C GDF15 GMCL1 GRIN2B IL7 NCKAP1 NT5DC3 NUP98 PAQR5 PCSK5 PDXDC1 SLC35F2 SLITRK2 SPAG1 TEX2 TUBGCP4 UNC5A VWA5B2 WLS ZNF526

Column: 41598_2023_38681_MOESM1_ESM.pdf-503-PTGES3
Caption: statistically significant increase of Myc in normal compared to tumour tissue (Supplementary file, Fig. **S1**)  Supplementary Information
Genes (26): DDX21 FAS FBXO22 GAS2L3 GCLM GXYLT1 KRT80 L1CAM MEGF9 MOCOS OSBP PLS3 PMAIP1 PRRG4 RAB2A RBBP5 RBBP7 RBM18 RTN3 SLC31A1 TGFB1 TUBA4A UGT1A6 USP12 VPS37A ZNF365

Column: 41598_2023_38681_MOESM1_ESM.pdf-503-COPB1
Caption: statistically significant increase of Myc in normal compared to tumour tissue (Supplementary file, Fig. **S1**)  Supplementary Information
Genes (26): AMFR ATP13A3 CLTC EMC1 HACD2 HACD3 IFNLR1 IQGAP1 JAK1 KCNMA1 LRRC57 MYO5A NEU3 NPC1 PREX2 PRPS1 PTGFR RBBP4 RBM7 SLC7A1 SPINT1 SPPL2A TMEM184C UBE2A UBN1 UEVLD

Column: 41598_2023_38681_MOESM1_ESM.pdf-503-UBE2H
Caption: statistically significant increase of Myc in normal compared to tumour tissue (Supplementary file, Fig. **S1**)  Supplementary Information
Genes (25): ABTB2 APC2 CAPN2 CKAP5 DDI2 EDA2R GSPT1 HERC3 IDI1 MTHFD2 MYO1E NMT1 NRBF2 RAB9A RPE SLC10A6 SLC16A4 SLC20A1 SPTY2D1 TRIM44 VEZT WWP1 YWHAG ZBTB38 ZSCAN20

Column: 41598_2023_38681_MOESM1_ESM.pdf-503-PSMD11
Caption: statistically significant increase of Myc in normal compared to tumour tissue (Supplementary file, Fig. **S1**)  Supplementary Information
Genes (24): AHCYL1 ARID3C AVPR2 CAB39 CACUL1 CCNDBP1 CPD DDX3X ERO1A FAM163A GFPT1 GPN1 KTN1 LGR4 LRRC58 MAP2K1 PHEX SLC7A11 TGM4 TM9SF3 TRIB3 UBFD1 UGT1A1 YARS1

Column: 41598_2023_38681_MOESM1_ESM.pdf-503-TCP11L1
Caption: statistically significant increase of Myc in normal compared to tumour tissue (Supplementary file, Fig. **S1**)  Supplementary Information
Genes (25): ALOXE3 BLTP3A CSDE1 DOCK5 DPP10 DYNLL2 HSPA5 INSM2 JADE3 LRP1B MAFG NOLC1 PAFAH1B2 PLCB4 RASEF REEP3 RRM2B SIPA1L2 SLC39A14 SORD STEEP1 SYTL5 TRIP12 USP47 WWTR1

Column: 41598_2023_38681_MOESM1_ESM.pdf-503-STIP1
Caption: statistically significant increase of Myc in normal compared to tumour tissue (Supplementary file, Fig. **S1**)  Supplementary Information
Genes (23): AGO3 BICD1 CAMK2N1 DCTPP1 DOCK7 EDEM1 FAM199X FDFT1 INSR ITPR3 KPNA6 NDRG1 OAT ORAI1 PCDH1 PTK2 RBBP8 RPS6KA5 SOWAHB TMED5 TTC9C UGCG UGT8

Column: 41598_2023_38681_MOESM1_ESM.pdf-503-KIAA0368
Caption: statistically significant increase of Myc in normal compared to tumour tissue (Supplementary file, Fig. **S1**)  Supplementary Information
Genes (25): ASCC1 DNMBP EBF3 ERLIN1 HECW2 KHDRBS3 LCOR MGLL MTDH PANX1 PARD3 PDE1A PPAT PSMB2 RNASEH1 RTN4RL2 SHOX2 SLC2A1 SLC67A2 TERF1 UBE4B UBQLN1 USP31 ZDHHC18 ZFYVE9

Column: 41598_2023_38681_MOESM1_ESM.pdf-503-EIF4G2
Caption: statistically significant increase of Myc in normal compared to tumour tissue (Supplementary file, Fig. **S1**)  Supplementary Information
Genes (27): ACER2 ANAPC1 EPB41L4B FIBCD1 IGF2R KLHL8 LAPTM4B LITAF MORC4 MRPL19 OR2AE1 PFKFB3 PTP4A2 RAD23B RALB RAP1GDS1 RNF19B RSF1 SEL1L3 SOWAHC STIM1 STXBP1 TRAM1 TSPAN5 UXS1 VWF ZDHHC9

Column: 41598_2023_38681_MOESM1_ESM.pdf-503-CDV3
Caption: statistically significant increase of Myc in normal compared to tumour tissue (Supplementary file, Fig. **S1**)  Supplementary Information
Genes (27): ALDH18A1 ARF4 ARHGAP35 ARL13A BRSK2 CALCOCO2 CNBP COX11 CTH DDI2 EPRS1 GATA3 HSP90AA1 KCTD8 NEXMIF NMT2 PCYOX1 PROSER3 PYCR1 RPA4 SGPP2 SRPX STRAP TGFA TRPS1 VPS26A YME1L1

Column: 41598_2023_38681_MOESM1_ESM.pdf-504-VAMP7
Caption: statistically significant increase of Myc in normal compared to tumour tissue (Supplementary file, Fig. **S1**)  Supplementary Information
Genes (26): ADAM17 ADCY1 ADGRL2 ALCAM AP3M1 APLP1 CNNM4 CTNNAL1 EEIG1 EIF4G1 FHIP1A GDE1 GRID1 GRIK1 HOMER1 LDAF1 LEMD1 LRRC59 NFIL3 PDZD4 PTPRZ1 RAD21 RNF115 SLC16A5 THRAP3 TXLNG

Column: 41598_2023_38681_MOESM1_ESM.pdf-504-PGAM5
Caption: statistically significant increase of Myc in normal compared to tumour tissue (Supplementary file, Fig. **S1**)  Supplementary Information
Genes (27): ABHD17C ACSL3 ASCC3 B3GNT8 BTBD10 CACNA1G CHRNA5 COL4A4 DEFB132 DUSP5 FERMT2 FOSL2 KDM4E MBOAT2 NIPA2 PLEKHA2 POLR1A PTPN14 RAB6A RRAGC SERP1 SLC25A24 SPARCL1 TGOLN2 WNT9A YIPF4 YPEL4

Column: 41598_2023_38681_MOESM1_ESM.pdf-504-PPP2R2C
Caption: statistically significant increase of Myc in normal compared to tumour tissue (Supplementary file, Fig. **S1**)  Supplementary Information
Genes (27): ARHGEF17 ATP1B3 C3orf52 CA5B CDC27 CHMP4C CNTN3 COPB2 CPNE9 DENND4A FEZ2 GRIK5 LMO1 LRRC4C P4HA1 PCDH17 POFUT4 PRKAR1A RNF213 SIX4 SLC38A1 SLCO3A1 TANC2 TM2D2 TMEM245 UBR5 ZDHHC13

Column: 41598_2023_38681_MOESM1_ESM.pdf-504-PTGR1
Caption: statistically significant increase of Myc in normal compared to tumour tissue (Supplementary file, Fig. **S1**)  Supplementary Information
Genes (25): AGAP1 ALS2 AQR ARHGAP11B ARHGEF35 ATP11B BRAF CUL2 DYNC1I2 EIF2AK2 FAM171B FAM81A GPR52 H2AZ1 LDHA LIMCH1 METAP1 OTUD6B PDHX SEMA4B SLC25A41 SLMAP SSC4D TMEM45B ZNF516

Column: 41598_2023_38681_MOESM1_ESM.pdf-504-FAM38B
Caption: statistically significant increase of Myc in normal compared to tumour tissue (Supplementary file, Fig. **S1**)  Supplementary Information
Genes (26): B3GALT1 BRI3BP CD82 CHAC2 GSR HOXB6 IGF1R ITGB3 LRP12 MAN2A1 MLXIP MTF1 NAA35 PSMD10 PVR RAB30 RNF125 SLITRK6 STK26 STK39 TGFBRAP1 TRNP1 TTC27 XPO6 ZC3HAV1L ZFHX3

Column: 41598_2023_38681_MOESM1_ESM.pdf-504-RTN4
Caption: statistically significant increase of Myc in normal compared to tumour tissue (Supplementary file, Fig. **S1**)  Supplementary Information
Genes (26): ADM CDIP1 CERS6 CORO2A FAM171A2 FAM174B GATC GBE1 HOXD11 IDE LGALS3 MAP4K3 MCMBP NRP1 NXPH1 P2RY1 PHGDH PIP4P2 PTCHD1 RALGAPA2 SLC35D1 SNX25 STAC TAF3 TEAD1 ZNF146

Column: 41598_2023_38681_MOESM1_ESM.pdf-504-NDUFS1
Caption: statistically significant increase of Myc in normal compared to tumour tissue (Supplementary file, Fig. **S1**)  Supplementary Information
Genes (26): BMPR1B C9orf40 DDIT4 G6PD GCNT3 H2BC21 HBQ1 HEG1 HOXA11 HOXD10 IL6R LMAN1 LZIC MIDEAS NOP14 PANX2 PPP2R2A PSAP RAB3GAP1 RGP1 STAG1 TGS1 TMEM131 YAP1 YY2 ZNF697

Column: 41598_2023_38681_MOESM1_ESM.pdf-504-TMEM38A
Caption: statistically significant increase of Myc in normal compared to tumour tissue (Supplementary file, Fig. **S1**)  Supplementary Information
Genes (27): CA12 CACHD1 COL22A1 CPNE3 EAF1 FTH1 GABARAPL1 GPR15LG GPRC5A INKA2 KCNJ11 LANCL1 LRRFIP1 NHLRC4 NOCT NOMO2 PARP1 PLEKHB2 PSTPIP2 RNF103 SLC6A17 STAMBP TMOD1 TMSB15A UPF2 VAV3 XPOT

Column: 41598_2023_38681_MOESM1_ESM.pdf-504-SFN
Caption: statistically significant increase of Myc in normal compared to tumour tissue (Supplementary file, Fig. **S1**)  Supplementary Information
Genes (26): ANXA6 CAMK2N2 CCDC6 CDKN2B CPS1 CSNK2A3 ELAVL2 GMPS ITGA3 KCNG1 LARP1B MLLT11 MMD NEURL1B PEDS1-UBE2V1 RASL11A RCC1 RNF24 SAMD4B SLC44A1 TLCD4 TMEM132B UST VAMP3 VCL YEATS2

Column: 41598_2023_38681_MOESM1_ESM.pdf-504-LOC283856
Caption: statistically significant increase of Myc in normal compared to tumour tissue (Supplementary file, Fig. **S1**)  Supplementary Information
Genes (25): ADCY3 EFTUD2 EXOC6B EYA3 FIP1L1 GRN HOXA6 INSC JPT1 KIF2A KIFBP LDLRAD3 LIMS1 MIA3 MMP16 MSN POLR3A PTDSS1 RAB27B SPTBN1 SURF4 TMEM185B TOM1L1 WASHC5 ZRANB1

Column: 41598_2023_38681_MOESM1_ESM.pdf-504-HIST1H1C
Caption: statistically significant increase of Myc in normal compared to tumour tissue (Supplementary file, Fig. **S1**)  Supplementary Information
Genes (26): ADGRG1 ARL5B ATF2 COL21A1 DDB1 FCN2 FZD6 GART GPR157 KLHL13 LRRC3 MAB21L3 MAGI3 NIPAL1 POP1 PPP2R5E PPP4R2 PRKCA RAB40B RCAN3 RDH10 RRM1 SLBP SMARCA5 STT3B UCHL1

Column: 41598_2023_38681_MOESM1_ESM.pdf-505-SLC5A3
Caption: statistically significant increase of Myc in normal compared to tumour tissue (Supplementary file, Fig. **S1**)  Supplementary Information
Genes (24): ATG4A B4GALNT1 CCND1 CDCP1 DHX9 DR1 DTX3L EFEMP1 EIF1B EIF2AK4 EIF3A FGFRL1 GLYR1 LRRC42 MPIG6B NSF OR2W3 PPTC7 RMND5A SCYL2 SHISA4 SLC39A6 SMIM14 ULBP2

Column: 41598_2023_38681_MOESM1_ESM.pdf-505-SMC3
Caption: statistically significant increase of Myc in normal compared to tumour tissue (Supplementary file, Fig. **S1**)  Supplementary Information
Genes (24): ANKRD27 ARCN1 ARIH1 BCAR3 CDK15 CLIP4 DEGS1 DOCK1 H1-6 HSPD1 MAN2B2 MOBP MORF4L2 MTSS2 POMGNT2 RAP2B SGTB SLC9A2 SLFN5 TGFBR1 TMED3 TSN VHL ZW10

Column: 41598_2023_38681_MOESM1_ESM.pdf-505-FRMPD2
Caption: statistically significant increase of Myc in normal compared to tumour tissue (Supplementary file, Fig. **S1**)  Supplementary Information
Genes (26): ABCB6 AFF1 B4GALNT3 BCL10 BRD4 CARNMT1 CCT8L2 CTNND1 DENND5A EPDR1 MGARP NAV2 NKIRAS1 NPTX2 PFKP PPP3R1 PRC1 PRNP R3HCC1L SEC23A SHOC2 SMNDC1 TRIAP1 TSPAN3 UCK2 ZNF460

Column: 41598_2023_38681_MOESM1_ESM.pdf-505-KIF3C
Caption: statistically significant increase of Myc in normal compared to tumour tissue (Supplementary file, Fig. **S1**)  Supplementary Information
Genes (27): ABCE1 ARG2 BAIAP3 CBX2 CFAP47 CHST15 CTNNA2 ESPL1 FMN1 HSPG2 INPP5F ITGA1 MAP3K9 MED28 MORF4L1 MSMO1 NIPA1 NOS1AP PGRMC2 PRR19 PTEN RFPL2 SCARB2 SNRPA1 SYT16 TCF23 TUFT1

Column: 41598_2023_38681_MOESM1_ESM.pdf-505-GPC3
Caption: statistically significant increase of Myc in normal compared to tumour tissue (Supplementary file, Fig. **S1**)  Supplementary Information
Genes (26): ACOT7 CNOT9 DDIT4L DHCR7 DIAPH1 EPB41 EXT2 FBXO45 GLS HOXD1 ITGA6 ITGAV KIF1A NBPF14 NIPAL3 NOL9 NOTCH1 PTPN3 RAN SEC24D STK32A TBC1D16 UBE2L6 ZC3H8 ZNF366 ZNF584

Column: 41598_2023_38681_MOESM1_ESM.pdf-505-ETFA
Caption: statistically significant increase of Myc in normal compared to tumour tissue (Supplementary file, Fig. **S1**)  Supplementary Information
Genes (27): ANGPT4 ARFGEF3 ARHGAP44 BTC CD47 CNKSR2 CSPG5 DENND4C EPHA2 FAM3C GDF7 GPR161 H1-4 HPSE ITGA2 PPM1L PRR11 PTP4A1 RAB10 RHOC SLC25A32 SLC30A1 SLC9D1 SNURF TMF1 TPO TRIM58

Column: 41598_2023_38681_MOESM1_ESM.pdf-505-ATP6V1A
Caption: statistically significant increase of Myc in normal compared to tumour tissue (Supplementary file, Fig. **S1**)  Supplementary Information
Genes (26): ABCC3 ADD3 CCT7 COX15 CPA6 ERRFI1 GSX2 GTF3C3 IPO7 LRIG1 MAN1A2 MAST4 MCFD2 MSANTD3 NAA15 OTUD1 PPM1B RNPEP RTL5 SAE1 SCCPDH SERTAD2 SESTD1 STPG2 SWAP70 TPBG

Column: 41598_2023_38681_MOESM1_ESM.pdf-505-CMTM8
Caption: statistically significant increase of Myc in normal compared to tumour tissue (Supplementary file, Fig. **S1**)  Supplementary Information
Genes (26): ACVR1 ADAM22 AP3S1 ARRDC3 CIMAP1A CSGALNACT1 CTNNB1 ITGB5 KAT2B KPNA1 MAP7D2 MCF2L2 NPDC1 PRKCE RBM12 REXO2 SH2D4A SOX13 SPTA1 STARD8 TARDBP TBL1XR1 TG TMOD3 TNPO1 ZBTB10

Column: 41598_2023_38681_MOESM1_ESM.pdf-505-PARM1
Caption: statistically significant increase of Myc in normal compared to tumour tissue (Supplementary file, Fig. **S1**)  Supplementary Information
Genes (25): BAG4 CBR1 CCT4 CDIPT ECT2 EFNA2 EIF2AK3 FZD5 GOLGA8G JPH1 LYPD6 MXD1 OR2L2 OR52W1 PCDHAC2 PGCKA1 PRRG1 PSMD2 RASSF8 RETSAT SPRED2 SRP72 TYMS VWDE ZNF281

Column: 41598_2023_38681_MOESM1_ESM.pdf-505-TMBIM1
Caption: statistically significant increase of Myc in normal compared to tumour tissue (Supplementary file, Fig. **S1**)  Supplementary Information
Genes (24): AGRN BMP3 CUEDC1 DNAJA1 EPHA5 FOXF2 GORASP2 HAPSTR1 HNRNPH3 INHBB IPMK KCND3 KIRREL1 NCK1 PNMA1 RALBP1 SLC38A8 SOD1 SPATS1 SPIRE1 SRD5A2 USP7 WDR43 ZNF609

Column: 41598_2023_38681_MOESM1_ESM.pdf-505-ZFR2
Caption: statistically significant increase of Myc in normal compared to tumour tissue (Supplementary file, Fig. **S1**)  Supplementary Information
Genes (26): ADAM23 BCL9 CALM3 CANT1 CDKN1A CTNNA1 DYM FUBP1 GAREM1 HSF1 LEPROTL1 LRRC3B MGAT5 NECTIN3 NETO2 NLN OSGIN2 PEAR1 PLOD1 PPP1R8 RANBP2 SERINC3 SLC22A23 SLC30A6 TMEM95 ZDHHC5

Column: 41598_2023_38681_MOESM1_ESM.pdf-506-PLA2G4E
Caption: statistically significant increase of Myc in normal compared to tumour tissue (Supplementary file, Fig. **S1**)  Supplementary Information
Genes (25): ABHD17B CD44 CEPT1 CPOX CREG1 EXD1 GABRA1 GAST GJC1 IRS2 JAKMIP3 KLHL29 MBOAT7 MRPL13 MYBL1 PDK4 PGM3 POU3F2 RAB1A RRP1B SLITRK2 SUCNR1 TP53BP1 VTI1A WDFY1

Column: 41598_2023_38681_MOESM1_ESM.pdf-506-CMYA5
Caption: statistically significant increase of Myc in normal compared to tumour tissue (Supplementary file, Fig. **S1**)  Supplementary Information
Genes (26): ACCSL ARHGEF12 ARMCX5 ATCAY ATE1 BIRC6 CCDC186 CREM CTBP2 DNM2 DSTN FKBP4 GPR6 HSD3B2 IL13 ITGB1 LRIF1 MAST2 MC2R MRPS6 PRAMEF2 PTPRS RASA2 SPRED3 TAF13 ZNF500

Column: 41598_2023_38681_MOESM1_ESM.pdf-506-CGN
Caption: statistically significant increase of Myc in normal compared to tumour tissue (Supplementary file, Fig. **S1**)  Supplementary Information
Genes (26): ACER1 AEN AVPI1 C3orf49 EPAS1 FBXL16 GALNT13 GLB1 GRXCR1 GUCA1C HECTD1 HPS3 ITPR1 KCTD5 MAPK6 MGAT5B MRAP MYO1B ODAM OTOP2 PSG6 RNF4 RPS6KA6 SUSD4 TMPRSS7 TRIM36

Column: 41598_2023_38681_MOESM1_ESM.pdf-506-WAC
Caption: statistically significant increase of Myc in normal compared to tumour tissue (Supplementary file, Fig. **S1**)  Supplementary Information
Genes (26): ARHGAP36 BAG3 CDH7 CDYL2 FECH GNL3L GSTA3 HNRNPF KCTD15 MCOLN2 MID2 MSGN1 NCS1 PCDH19 PCGF5 PDGFRL PSMD1 RPAP3 SAMD8 SPOPL TSC22D2 UBE2O USP13 VBP1 XK ZC3H15

Column: 41598_2023_38681_MOESM1_ESM.pdf-506-MKX
Caption: statistically significant increase of Myc in normal compared to tumour tissue (Supplementary file, Fig. **S1**)  Supplementary Information
Genes (26): AK5 ARL6IP1 ASPH CDKN2AIP CHRNB3 DEPDC1B FLNA GOLGA7B GRPR ILRUN ITGB6 MDM2 NPVF NTMT1 NUP210 PDZD8 PRSS23 ROCK2 SCNN1G SGMS2 SLCO2A1 SLIT2 SSTR4 STAR STC1 TNIK

Column: 41598_2023_38681_MOESM1_ESM.pdf-506-HKDC1
Caption: statistically significant increase of Myc in normal compared to tumour tissue (Supplementary file, Fig. **S1**)  Supplementary Information
Genes (25): ACTN1 CLVS2 DNAJA3 DOC2B EHD4 EI24 HCN4 IGFBP3 IGFBPL1 IL36B MFSD6 MGAT4B MROH2B NEDD4 OR10Q1 PFN2 ROR1 SLCO4A1 ST3GAL1 SUCO TAF4B TPP1 WWC3 YPEL5 ZIC2

Column: 41598_2023_38681_MOESM1_ESM.pdf-506-ABI1
Caption: statistically significant increase of Myc in normal compared to tumour tissue (Supplementary file, Fig. **S1**)  Supplementary Information
Genes (27): ANOS1 CERCAM CNOT12 CYP11B2 DLL3 ELAPOR1 FOLH1 GALNT17 GTF3C4 IL36A ITSN2 JMJD6 NLGN4X OLIG1 OR1J4 PINK1 PKM PNP POLR3E PRR5L RNF11 SFMBT2 TMEM63C UBE2K UGP2 WFS1 YWHAZ

Column: 41598_2023_38681_MOESM1_ESM.pdf-506-NPY
Caption: statistically significant increase of Myc in normal compared to tumour tissue (Supplementary file, Fig. **S1**)  Supplementary Information
Genes (25): AADAC ABL1 AMHR2 CYP11B1 DDX60 DYTN FLT1 HEY1 IZUMO1R MEST NAV1 NME6 NR5A1 OR1N1 PABPC1 PARP14 PGM2L1 PNO1 RAPGEF5 RGMB RNF182 SHISA9 SLC26A7 SLC52A3 STYK1

Column: 41598_2023_38681_MOESM1_ESM.pdf-506-ADI1
Caption: statistically significant increase of Myc in normal compared to tumour tissue (Supplementary file, Fig. **S1**)  Supplementary Information
Genes (24): ABCA12 BROX C11orf58 CAP1 CASTOR2 DCAF12L2 DIPK1C DMRT1 DNAJB14 EPHA6 FAM25G FNDC3B HAND2 OTOP3 PLCXD2 PPM1K SBNO1 SMAD3 SNRNP27 SNRNP40 SQLE SV2C UBAP1 UGT1A4

Column: 41598_2023_38681_MOESM1_ESM.pdf-506-DCUN1D3
Caption: statistically significant increase of Myc in normal compared to tumour tissue (Supplementary file, Fig. **S1**)  Supplementary Information
Genes (23): ATAD1 ATP1B1 CA10 CIZ1 DHX36 DPY19L1 EFR3A FAM114A1 FGF10 GTPBP4 IPO11 KCNK12 MECOM NRG4 NTAQ1 P4HA2 PATL1 PIWIL3 RAB43 RSRC1 SLC41A2 ZDHHC20 ZNF263

Column: 41598_2023_38681_MOESM1_ESM.pdf-506-MAFA
Caption: statistically significant increase of Myc in normal compared to tumour tissue (Supplementary file, Fig. **S1**)  Supplementary Information
Genes (24): ACSL4 ASIC1 CCNF CDH18 DCUN1D1 DNAJC3 ELOVL5 ERMP1 GBP2 H2BC26 IL10RB KRT32 LRRC28 MINDY1 MINPP1 MRPL49 NTSR2 PAK2 PODXL2 TBC1D2 TJP2 UBE2W UBR4 UCP2

Column: 41598_2023_38681_MOESM1_ESM.pdf-507-NGRN
Caption: statistically significant increase of Myc in normal compared to tumour tissue (Supplementary file, Fig. **S1**)  Supplementary Information
Genes (26): ADCYAP1 ARL4D ASPHD2 BLOC1S2 CLIC2 DERL1 ETV3 FAM241A HAPLN1 HSPH1 IMPA1 LHFPL1 MPZL3 MTHFD1L RGPD3 SEC23IP SIRT1 SPNS1 TCEA1 TIPE1 TMEM109 TMEM263 TXNDC11 YBX3 ZC3HAV1 ZDHHC22

Column: 41598_2023_38681_MOESM1_ESM.pdf-507-STMN4
Caption: statistically significant increase of Myc in normal compared to tumour tissue (Supplementary file, Fig. **S1**)  Supplementary Information
Genes (27): ABHD15 ATAD2 CCT3 COA7 EIF3J FAM107B FAM168A FAM168B GABRB3 GABRE GMNN GNL3 GPBAR1 MED12L MESD PEF1 PLEC PLXND1 PRPF40A PTAFR PTPN13 RXFP1 SH3YL1 SLC35A2 TNFRSF11B TXNRD1 YWHAQ

Column: 41598_2023_38681_MOESM1_ESM.pdf-507-CIB1
Caption: statistically significant increase of Myc in normal compared to tumour tissue (Supplementary file, Fig. **S1**)  Supplementary Information
Genes (25): ACAN ALDOA ANXA4 CAMK1G CD93 CHMP2B CPEB1 CRLF1 DIAPH2 DRC5 ECE1 GCOM1 GHRHR GOLT1A HNRNPLL KDR KIAA0319 KLHDC10 KPNB1 MACF1 NADK PGAP6 TMEM47 YIPF6 ZMAT3

Column: 41598_2023_38681_MOESM1_ESM.pdf-507-KIAA1217
Caption: statistically significant increase of Myc in normal compared to tumour tissue (Supplementary file, Fig. **S1**)  Supplementary Information
Genes (27): AAK1 AGFG1 ANO6 ASAP2 CHMP1B DPP3 GAB2 GNAI3 GNB1 HDLBP HPCAL1 INA KIAA1958 LDOC1 LIN7A MUC6 PSMD8 PUS7L RNF141 SAPCD2 SSRP1 STAT3 TAF2 TMTC1 UBIAD1 USP38 ZBTB21

Column: 41598_2023_38681_MOESM1_ESM.pdf-507-FAM120A
Caption: statistically significant increase of Myc in normal compared to tumour tissue (Supplementary file, Fig. **S1**)  Supplementary Information
Genes (26): ALG1 BEX5 CACNA1H CASTOR2 CD276 CLDND1 DKC1 DLK1 GPSM2 GRAMD2B H3-4 HIF1AN MBP MSH6 PACC1 PCTP PDPK1 PGD PIR PLA2G5 RNF10 SESN1 SLC25A52 SLC29A1 SRGAP1 ZNF473

Column: 41598_2023_38681_MOESM1_ESM.pdf-507-ETV3L
Caption: statistically significant increase of Myc in normal compared to tumour tissue (Supplementary file, Fig. **S1**)  Supplementary Information
Genes (26): ADGRF5 ADORA2B APP ATF6 C11orf86 CHRM4 GCC2 ICMT KCNK1 LHX1 NID1 NKX3-2 QPCTL RNF168 SENP2 SERINC5 STBD1 TBC1D8B TPRG1L TSPAN14 TUSC3 UBXN2A USO1 WNK1 ZNF813 ZNHIT6

Column: 41598_2023_38681_MOESM1_ESM.pdf-507-DAZAP2
Caption: statistically significant increase of Myc in normal compared to tumour tissue (Supplementary file, Fig. **S1**)  Supplementary Information
Genes (27): ACER3 ARHGAP21 CCDC33 CHST2 CKS1B CSNK2A1 CSRP2 ECE2 GPX8 IARS2 IL1RAP IRAK1 MCTP1 MED14 PCDHA13 PDE5A PGAM4 PRIMA1 PRKX PTBP3 ROBO1 SARAF SYCP2 TFAP2A TLE1 TLE6 TNKS2

Column: 41598_2023_38681_MOESM1_ESM.pdf-507-SCNN1B
Caption: statistically significant increase of Myc in normal compared to tumour tissue (Supplementary file, Fig. **S1**)  Supplementary Information
Genes (26): AADACL4 ALG11 ATP2B1 B4GALT6 C3orf38 CELSR2 COLGALT1 COPS4 CXorf38 ERGIC1 FBXW11 HMBOX1 IFIT3 KPNA7 MOAP1 NBPF10 PCDHGA12 PSME4 PTCD2 QSOX1 TARS1 TMED7-TICAM2 TTC7B USP8 ZNF488 ZNF827

Column: 41598_2023_38681_MOESM1_ESM.pdf-507-BBX
Caption: statistically significant increase of Myc in normal compared to tumour tissue (Supplementary file, Fig. **S1**)  Supplementary Information
Genes (24): ACTG1 ADCYAP1R1 AFAP1L2 CA7 CLCN3 CTBS DIRAS2 GNA11 GPR87 HSPA12A MYOF NPTXR NR1D1 OPTN PLPP5 PPP1R12A PYGO1 SLC49A4 STRN SULT2A1 TSPAN15 UBQLN2 WNK3 ZNF623

Column: 41598_2023_38681_MOESM1_ESM.pdf-507-IDH1
Caption: statistically significant increase of Myc in normal compared to tumour tissue (Supplementary file, Fig. **S1**)  Supplementary Information
Genes (27): ACTR2 ARMC1 BAALC CEACAM19 DIPK2A GBF1 GPD2 H2BC12 HYAL3 ILDR2 MAPRE3 MMADHC MRPL33 NLRP10 PDE12 PIANP PPRC1 RAB38 RBM15 RNF128 SHANK2 SLC33A1 SPRY1 TEX9 TMPRSS11A TRUB1 ZCCHC2

Column: 41598_2023_38681_MOESM1_ESM.pdf-507-KIAA1429
Caption: statistically significant increase of Myc in normal compared to tumour tissue (Supplementary file, Fig. **S1**)  Supplementary Information
Genes (25): CALB1 CHST8 EBF1 EIF2S2 EPB42 GNG10 H2BC11 HOXB8 HOXD3 LNPEP MBNL3 OSMR PARP15 PELO PITRM1 RABGAP1L SLC48A1 SLC4A1AP TAF1A TMC7 TMX4 VWC2 ZFP64 ZNF616 ZNF774

Column: 41598_2023_38681_MOESM1_ESM.pdf-508-RC3H2
Caption: statistically significant increase of Myc in normal compared to tumour tissue (Supplementary file, Fig. **S1**)  Supplementary Information
Genes (27): ABRAXAS2 BUB1 BZW1 CDS2 CLPX DMRTA1 GDPGP1 GRPEL1 HACD4 HID1 IWS1 LAMB3 LIPG MAMSTR MCM4 NBEA NPAS1 PRKAR2A ROCK1 THRB TIMM8A TSLIG3B UNC13A VPS13C WDR3 YY1 ZNF430

Column: 41598_2023_38681_MOESM1_ESM.pdf-508-PDIA5
Caption: statistically significant increase of Myc in normal compared to tumour tissue (Supplementary file, Fig. **S1**)  Supplementary Information
Genes (27): ATG9A ATP2A2 ATP6V1C1 BOD1L1 BRME1 C17orf67 C19orf38 CRACD DENND2C DIRAS1 GCLC GMEB1 GPNMB GRINA KCTD9 LDB1 LONRF2 LRRC31 MAP6D1 MAPK3 PGBD3 PLVAP PSMD14 RAB5C UBE2D3 ZNF689 ZNFX1

Column: 41598_2023_38681_MOESM1_ESM.pdf-508-GNPTAB
Caption: statistically significant increase of Myc in normal compared to tumour tissue (Supplementary file, Fig. **S1**)  Supplementary Information
Genes (25): ALKBH8 BPNT1 CMTM4 DOCK6 FOXO4 FUCA1 H2AC11 HELB HNRNPH2 MTFR1 NCOA2 NOMO1 RBCK1 REEP2 RNF111 SEC62 SLC39A7 SPECC1 SYT14 TFE3 TMEM59 TMEM68 USP14 UTP25 ZNF618

Column: 41598_2023_38681_MOESM1_ESM.pdf-508-SSFA2
Caption: statistically significant increase of Myc in normal compared to tumour tissue (Supplementary file, Fig. **S1**)  Supplementary Information
Genes (26): ACTR3 BLTP2 BPNT2 C8orf76 CLSPN CYRIB DYNLT3 ENOPH1 FICD GNAO1 GOLGA4 H3C13 H4C14 HBG1 HOXB9 KCNC4 MAP3K2 PCMT1 PDE10A PI4K2B RAB18 RAX RCVRN RRM2 SLC52A2 SRPK1

Column: 41598_2023_38681_MOESM1_ESM.pdf-508-TMEM48
Caption: statistically significant increase of Myc in normal compared to tumour tissue (Supplementary file, Fig. **S1**)  Supplementary Information
Genes (26): AKIRIN1 ATG16L1 ATP2C1 B4GALT3 C1orf226 CTR9 EIF4E EOGT FKTN GAD1 GFI1B GNG12 HSPA8 ITGA5 MAB21L2 MMGT1 NT5C2 PEX19 PRAMEF1 RAD18 REPS2 SACK1B SEMA4F SLC30A3 WDR44 ZNF705A

Column: 41598_2023_38681_MOESM1_ESM.pdf-508-SFTA3
Caption: statistically significant increase of Myc in normal compared to tumour tissue (Supplementary file, Fig. **S1**)  Supplementary Information
Genes (27): ANO2 ANO7 CELF1 CEP68 DIPK1A ENY2 GDI2 GUCY2F INTS7 KDM3A LIN54 MAD2L1 MANSC1 PABPC3 PGBD5 PPP3CC PSG5 PSMA7 RPRML SEC16A SLC35F5 SLC35F6 SNAI2 SON TTC17 VPS54 ZCRB1

Column: 41598_2023_38681_MOESM1_ESM.pdf-508-ZFX
Caption: statistically significant increase of Myc in normal compared to tumour tissue (Supplementary file, Fig. **S1**)  Supplementary Information
Genes (27): ARPP19 CDH5 CHMP5 CIP2A DCLK3 DNAJC6 FASN FKBP14 FZD7 HYOU1 KIAA0513 LHX6 ME2 NOTCH2 NPEPPS OR1Q1 PHF3 RB1CC1 RHPN2 RTF1 SASH1 SMG8 TFDP2 TMEM63B TPD52 WDR45B ZNF106

Column: 41598_2023_38681_MOESM1_ESM.pdf-508-SIK1
Caption: statistically significant increase of Myc in normal compared to tumour tissue (Supplementary file, Fig. **S1**)  Supplementary Information
Genes (27): A2M ABCC5 ABL2 CFAP47 CTDSPL2 DEDD2 DNAJB1 EBF2 F11R FNIP2 GAPVD1 GCSAM GHITM GLRX3 GPR107 HUWE1 IQCB1 LLPH LYN NFIC NPTN PTPRM RPAP1 RXFP2 STIMATE TTBK2 ZHX1

Column: 41598_2023_38681_MOESM1_ESM.pdf-508-QSOX2
Caption: statistically significant increase of Myc in normal compared to tumour tissue (Supplementary file, Fig. **S1**)  Supplementary Information
Genes (26): ADAR ANXA2 ARMCX3 ASAP1 ATP1B2 BRWD3 CCPG1 CDIN1 CUTC EGLN3 ELK3 HSPA1B ISG20L2 KITLG LARP4B LRATD1 LRP3 MKNK2 NUDCD1 PEG10 PITPNM1 PLK2 SGMS1 SLC35E1 SP100 TMEM182

Column: 41598_2023_38681_MOESM1_ESM.pdf-508-SLC5A7
Caption: statistically significant increase of Myc in normal compared to tumour tissue (Supplementary file, Fig. **S1**)  Supplementary Information
Genes (26): ABCC1 APOOL CMIP DNAJC5B GPKOW IDS KLHL27 KRT16 LXN MCM2 MFHAS1 NSMAF NUAK2 PCNP PIK3CA PKIA POGLUT3 RIF1 SH3RF1 SLC9A7 SP2 TBC1D20 URI1 VEGFA WDR1 YTHDF3
